Paper: PMC13605696
Gene lists read by software from the paper's tables and supplementary files (Rummagene). Names were converted to human gene symbols, whatever the organism studied; row order is not kept.

Column: v1.xml-Table_4-Gene_Name
Genes (28): NFATC3 TNC PRSS35 SCIN NECAB3 FCER1G BAIAP2L1 PRSS55 UNC13A KCNJ3 GIMAP4 CBL GPNMB S100A1 CD200R1 S100A6 IFI30 RETSAT E2F8 FOSL1 RRH HABP2 PTCHD4 MT1A PRG4 PAIP2B GALP COL22A1
